Paper: PMC6591513
Source: Rummagene, which extracts columns of genes from supplementary tables. Genes are given as human symbols even where the study used another organism, and not in the table's order.

Column: fphys-10-00757.nxml--TRP_channel
Caption: fundamental for mechanotransduction in cell migration, in particular the actin cytoskeleton and focal adhesions (**Table 1**)  TRP channels and mechanosensitive structure association: implications for cell behaviorTRPC?TRPC1TRPC4TRPC5TRPC6TRPC7TRPM2TRPM4TRPM7TRPV2TRPV4TRPP1
Genes (11): PKD1, TRPC1, TRPC4, TRPC5, TRPC6, TRPC7, TRPM2, TRPM4, TRPM7, TRPV2, TRPV4
